Gene lists read by software from the paper's tables and supplementary files (Rummagene). Names were converted to human gene symbols, whatever the organism studied; row order is not kept.

Genes (8): C12orf57, C2, C3, C4A, C5, C6, C7, C9
Column: main.nxml--No
Caption: as an example. The construction phase is divided into 10 processes as shown in **Table 4**  Current status of DIT applications in prefabricated modular assembly construction processC1C2C3C4C5C6C7C8C9C10

Paper: PMC10632720
